Paper: PMC7045396
Gene lists read by software from the paper's tables and supplementary files (Rummagene). Names were converted to human gene symbols, whatever the organism studied; row order is not kept.

Column: 12872_2020_1387_MOESM1_ESM.docx-1-Unnamed_0
Caption: with 18F-FDG uptake in the carotid territory, aortic arch or abdominal aorta (see table **IIS**)  Additional file 1: Table IS. Semiquantitative visual grading scale to assess immunostaining (0–5 scale). Table IIS. Correlations between blood levels of MMPs and 18F-FDG uptake
Genes (5): MMP10 MMP2 MMP7 MMP9 TIMP1

Column: 12872_2020_Article_1387.nxml--Histology
Caption: between CD68 and MMP-9 (rS = 0.42, p = 0.009) or TIMP-1 (rS = 0.**3**)  Correlation between plasma MMPs and histological findingsCD68MMP-10MMP-7TIMP-1MMP-9
Genes (5): CD68 MMP10 MMP7 MMP9 TIMP1
